Source: Rummagene, which extracts columns of genes from supplementary tables. Genes are given as human symbols even where the study used another organism, and not in the table's order.

Genes (12): VIP, VEGFA, STAT1, IL6, MMP9, TFF2, STAT3, CCR5, TLR2, TRPV1, IL17A, CCR6
Column: JOCD-25-e70727-s001.xlsx-Sheet1-gene_name

Paper: PMC12887136
